Paper: PMC4853861
Gene lists read by software from the paper's tables and supplementary files (Rummagene). Names were converted to human gene symbols, whatever the organism studied; row order is not kept.

Column: 13059_2016_948_MOESM6_ESM.xlsx-RAGWAS_H3K27ac-Mapped_gene_symbol
Genes (92): AARS2 ACSL6 ACTR2 AFF3 ANXA11 BLK C1QBP C1orf53 CD244 CD40 CDK12 CDK2 CDK6 CEP43 CSTB CTSB DHX33 DOK6 EEF1AKMT3 EOMES ERP29 ETV7 F11R FADS2 FAM167A FCGR2A FCRL3 FDFT1 FHL3 FLAD1 GART GINM1 HDGF ICOSLG IFNAR1 IKZF4 IL10RB IL2RA INPP5B ITLN1 ITSN1 KCTD20 LATS1 LY9 MAPK1 NAA25 NEIL2 NUP210L PAM PAPOLG PEX13 PGAP3 PHF19 PINX1 PLCL2 PPIP5K2 PRXL2A PTPRC RAB14 RABEP1 RNASET2 RPAIN RSPH3 RTKN2 SDHAF2 SF3A3 SIVA1 SLC22A4 SLC22A5 SLC39A1 SNAPIN SNN SRSF3 STARD10 STK38 SUOX SYNGR1 TAGAP TMEM116 TMEM258 TMEM50B TRAF1 TRAF6 TRPC3 TSFM TSPAN14 UBASH3A UBE2L3 USP34 XKR6 YRDC ZC3H12D

Column: 13059_2016_948_MOESM6_ESM.xlsx-RAGWAS_H3K4me-Mapped_gene_symbol
Genes (118): AARS2 ABHD6 ACSL6 ACTR2 AFF3 AHNAK2 ANXA11 BLK C1orf53 C6orf89 CD226 CD244 CD40 CDK12 CDK2 CDK6 CEP43 CPPED1 CSTB CTSB DOK6 EEF1AKMT3 ELMO2 EOMES ERP29 ETV7 F11R FADS2 FAM167A FBXL12 FBXL20 FCGR2A FCGR2B FCRL3 FCRL5 FDFT1 FHL3 FLAD1 GART GINM1 GLS HDGF HECTD4 HSPA6 ICOSLG IFNAR1 IFNGR2 IKZF4 IL10RB IL2RA INPP1 INPP5B ITLN1 ITSN1 KCTD20 KRI1 LY9 MAPK1 MPST NAA25 NCK1 NEIL2 NUP210L ORMDL3 PADI4 PAM PAPOLG PCCB PDHB PEX13 PGAP3 PHF19 PINX1 PLCL2 PPIP5K2 PRXL2A PTPRC PXK RAB14 RNASET2 RPP14 RSPH3 RTKN2 RTTN SDHAF2 SESN3 SF3A3 SIVA1 SLC22A4 SLC22A5 SLC35G2 SLC39A1 SLC44A2 SNAPIN SNN SRSF3 STAG1 STK38 SUOX SYNGR1 TAGAP TMEM116 TMEM258 TMEM50B TRAF1 TRAF6 TRIOBP TRPC3 TSFM TSPAN14 UBASH3A UBE2L3 USP34 XKR6 YIPF2 YRDC ZC3H12D ZDHHC7

Column: 13059_2016_948_MOESM3_ESM.txt--genesymbol
Genes (186): AKAP10 AKAP19 AKTIP ALDH7A1 AMPD2 ANGPT2 ANXA11 AP1G2 ARID1B ARSD ATF6B AVL9 BAK1 BCL2L10 BCOR BCR BDH2 BICD1 BPTF BTN3A2 CASP2 CCDC146 CCDC198 CCT8 CDK10 CEP89 CES3 CHST7 CLCN4 CLK4 CNTN1 CNTNAP3 CSPG5 CST9 CTDNEP1 DDX11 DHFR DND1 DNTTIP1 DOK7 DSG1 EIF2S1 EIF2S3 EIF5A EPC1 ERV3-1 ESPN ESRP1 FAM167A FAN1 GEMIN8 GGT1 GLRX3 GRM5 GUSB HABP4 HLA-B HLA-C HLA-DPA1 HLA-DQA1 HLA-DRB4 HM13 IDI1 IGFBP5 IL9R IP6K2 ISCA1 JAM3 JAZF1 KIF21A KIR2DL4 KIR2DS1 KIR2DS3 KIR2DS5 KIR3DL3 KLHL10 KMT2A LLGL1 LRRC37A2 LRRC37A3 LRTM2 LYZ MAOA MAPKAPK3 METAP1D MID1 MIX23 MORF4L1 MOSPD2 MROH2B MRPL36 MTRF1L MUC20 NBPF1 NEIL2 NFE2L3 NOMO3 NT5C3A OFD1 OTUB2 PAK2 PALMD PAPPA PAQR5 PAQR7 PARVB PCSK1N PDCD2 PDCD6 PDE4DIP PDPK1 PDPR PGAM5 PGC PIN4 PLEKHG5 PLIN5 POMZP3 PRAM1 PRELID1 PSPH PTCRA PTPRM QNG1 RAB40C RASEF RBM3 RBMS1 RDM1 RNF5 RPL12 RPS28 SAMD10 SAMD14 SAV1 SDHC SEC22C SERPINB6 SFXN3 SHMT1 SLC22A5 SLC24A3 SLC38A5 SLC71A2 SMN1 SNAP29 SNRNP25 SOBP SOX4 SPATA31F1 STARD7 SUDS3 SUMO2 SV2C SYAP1 SYP TAF9B TBL1X TEFM TEX264 TGM3 TIMP1 TLR8 TMED9 TMEM230 TRAPPC2 TTC7B TTC9 TUBB3 TYW1 UBE2D4 UBE2F UBE2G2 USP4 USP9X VKORC1L1 VSX1 WDR73 WNK2 YBX3 ZCCHC2 ZFP57 ZNF124 ZNF132 ZNF630 ZRSR2
